Paper: PMC5594474
Source: Rummagene, which extracts columns of genes from supplementary tables. Genes are given as human symbols even where the study used another organism, and not in the table's order.

Column: 12864_2017_4112_MOESM3_ESM.xlsx-Feuil1-Outlier_genes_driving_certain_ICA_components_in_METABRIC_dataset
Caption: We obtained in this way a set of 98 genes listed in Additional file **3**  Genes associated with ICA components of the METABRIC dataset, in the case when a component is driven by a small group of genes (frequently, one gene). Gene names marked in bold also drive independent components in several other breast cancer datasets and the corresponding components are reciprocally reproducible in terms of the correlation of the whole ICA-based metagenes. (XLSX 10 kb)
Genes (24): ABCC11, ACOX2, ADM, AGR3, ALB, ANKRD30A, APOD, ASCL2, ATP6V1B1, AZGP1, BPIFB1, C19orf33, CCND1, CCNO, CD24, CENPV, CFB, CKB, CLEC3A, CLIC6, CNTNAP2, COXFA4L3, FDCSP, SBSPON

Column: 12864_2017_4112_MOESM3_ESM.xlsx-Feuil1-Unnamed_1
Genes (21): CPB1, CST5, CXCL14, CYP4X1, CYP4Z1, DLK1, EEF1A2, GAGE12B, GAGE12I, GAGE2B, GAGE6, GAGE8, GRB14, HFE, HLA-A, HLA-C, HLA-DQB1, HLA-DRB1, HMGCS2, HOXB5, LRRC26

Column: 12864_2017_4112_MOESM3_ESM.xlsx-Feuil1-Unnamed_2
Genes (25): LTF, MDK, MT1G, MYBPC1, NAT1, NDP, OLFM4, PDZK1, PEG3, PHGR1, PI15, PITX1, PLAAT3, PRODH, PSD3, PVALB, RBP1, S100A7, S100A8, S100A9, S100P, SCGB1D2, SCGB2A1, SCGB2A2, SCGB3A1

Column: 12864_2017_4112_MOESM3_ESM.xlsx-Feuil1-Unnamed_3
Genes (20): SCUBE2, SERHL2, SERPINA3, SERPINA5, SHISA2, SLC30A8, STC1, STC2, SYT13, TCN1, TF, TFF1, TFF3, THRSP, UGT2B11, UGT2B28, UGT2B7, VTCN1, WWOX, XAGE1B

Column: 12864_2017_4112_MOESM3_ESM.xlsx-Feuil2-ABCC11
Genes (89): ACOX2, ADM, AGR3, ALB, ANKRD30A, APOD, ASCL2, ATP6V1B1, AZGP1, BPIFB1, C19orf33, CCND1, CCNO, CD24, CENPV, CFB, CKB, CLEC3A, CLIC6, CNTNAP2, COXFA4L3, CPB1, CST5, CXCL14, CYP4X1, CYP4Z1, DLK1, EEF1A2, FDCSP, GAGE12B, GAGE12I, GAGE2B, GAGE6, GAGE8, GRB14, HFE, HLA-A, HLA-C, HLA-DQB1, HLA-DRB1, HMGCS2, HOXB5, LRRC26, LTF, MDK, MT1G, MYBPC1, NAT1, NDP, OLFM4, PDZK1, PEG3, PHGR1, PI15, PITX1, PLAAT3, PRODH, PSD3, PVALB, RBP1, S100A7, S100A8, S100A9, S100P, SBSPON, SCGB1D2, SCGB2A1, SCGB2A2, SCGB3A1, SCUBE2, SERHL2, SERPINA3, SERPINA5, SHISA2, SLC30A8, STC1, STC2, SYT13, TCN1, TF, TFF1, TFF3, THRSP, UGT2B11, UGT2B28, UGT2B7, VTCN1, WWOX, XAGE1B
